Gene lists read by software from the paper's tables and supplementary files (Rummagene). Names were converted to human gene symbols, whatever the organism studied; row order is not kept.

Genes (37): MAP2K1, EGFR, FGFR2, FLT3, BRAF, CDKN2A, PTEN, FGFR1, MLH1, MTOR, BRCA1, PTPN11, SRC, PDGFRA, RB1, NF1, PIK3CA, BRCA2, DDR2, AKT1, TP53, TSC1, ROS1, MSH6, NTRK1, CTNNB1, PTCH1, RET, SMO, TSC2, ATM, ALK, JAK2, MET, CDK4, APC, CCND1
Column: Data_Sheet_2.docx-2-Co-occurring_genes
Caption: Moreover, insertion-subtype abundance was not significantly different among the sample types (p = 0.41; **Table S2**)  Click here for additional data file

Genes (1016): NIN, MIOS, TYMS, WT1, CHI3L1, ADGRL2, TPM3, NUP107, BPTF, NFATC4, RAD21, SVEP1, ATP1A1, DNMT3A, RNF213, CRNKL1, PDE4DIP, MET, RSPO3, PTPRU, MCL1, CRTC1, FANCM, NTRK3, GUSB, IRF4, ETV1, BCL2L1, CNOT3, CUL3, CREBBP, RAD51C, HCN1, RPS6KB1, PAX3, IGF2, FGFR3, NR1I2, MRTFA, SOS1, PBX1, HOXD11, HOXA11, GNG2, FBXW7, LAMA2, EXT2, STAG1, PC, MGA, MLLT6, DAXX, HOXA3, CDH18, PIK3C2B, TAF1L, RAD50, POLR2B, JARID2, NCOR1, XPO1, EPHB4, CADM2, RELN, ATR, ARFGEF2, USP8, BRSK1, VIM, ARID4B, CUX1, ABCC2, ROBO1, H2AC6, GNAS, PCK1, PTEN, NR2F2, HCLS1, PCSK7, WWP1, P4HB, PDCD1LG2, TRERF1, IDH2, ADGRA2, CYP2D6, VHL, MPL, SPOP, RHEB, PTGS2, AR, KEAP1, ABL1, CSF1R, IFITM1, H2AC17, DYSF, CPS1, ITGB3, SPSB4, RAF1, ITSN1, FYN, LRP1B, CCNB3, CYP2A13, BRAF, ALK, APOBEC3B, FAT1, ANK3, PRDM1, H2BC11, SDHC, ASCL4, FOXL2, CCNA1, AXIN2, CARD11, BCL2A1, COL5A3, RAC1, ABL2, HOXA9, HERC2, FAM135B, SLC22A16, HMCN1, P2RY8, HDAC9, HSP90AA1, TTL, NCF2, TXNIP, SERPINA7, FOXQ1, H4C9, RAB35, SETD2, APEX1, MLH1, ROCK1, SNTG1, AXL, COL5A2, MITF, EBF1, DDR2, COL26A1, ATRX, IRF6, BAP1, THRAP3, CYP3A4, LRRK2, CILK1, PDGFRA, CBR1, PRKN, DEK, TFDP2, FN1, ELF1, TET2, MSH4, CYP19A1, TERT, POU2AF1, ACIN1, FOXA2, MYH10, SERP2, TGFBR3, MAX, HOXD13, RIT1, RBM10, INHBA, PMS2, BCOR, PRX, NR4A2, MPO, SF1, CNOT4, SYNE1, MAP3K1, IRS2, NTRK2, IKZF2, INPPL1, FXR1, FGFR2, PABPC3, TNPO1, CNTNAP5, PIK3R2, MAPK1, CHD9, CD5L, NSD2, HGF, TRAF5, NBPF1, DUSP22, MACF1, MCM3, ELF4, POM121L12, BCR, PLCB1, EPHA1, ERBB2, SMAD2, POLE, RPGR, OR11G2, WSCD2, EPHB2, LRTM3, MEN1, CCT6B, KALRN, ESR2, SLC22A3, SMURF2, XRCC2, LSMEM1, PRKAA1, CNTN5, FGF6, CYP2C19, ATP12A, INPP4B, PKD1L2, VEZF1, CBR3, TCL1A, TCF3, RFC1, NOD1, TRIM58, STAT5A, CTNNA2, CNTNAP1, SUFU, PLAC8, ABCG2, ECT2L, PPP1R17, EPAS1, UPF3B, ING1, C1QA, WNK1, COL1A1, DOT1L, PRAM1, PIK3CB, CTNNA1, FGFR1, CDH23, H2BC17, CSF3R, LGALS8, CD33, CRKL, CYP1B1, NDUFA13, SLC67A1, ZNF750, NCOA4, BTLA, IFNGR1, GSTM5, JAK2, IKBKE, STAT1, PGR, PER1, NLRC3, ARHGAP26, CAMTA1, WIPF1, RUNX1, ZFP36L1, NCOR2, CDK13, SFPQ, BARD1, EGR3, PSIP1, FLCN, SDHA, DDX5, MAP2K2, CHD8, PASK, GSTP1, AGO3, CD22, ARID1B, AKT3, GPC3, ANKRD30A, WWOX, GSK3B, RNF43, CSF1, GLI3, KEL, SRGAP1, FCGR1A, TYRP1, ERBB4, BMPR1A, KDM5C, SMAD4, HSD3B2, MSN, MKI67, EME2, CHD1, CNTN1, MAP2K1, AFF4, KDM3B, ABCA13, CASP8, PAK1, SRSF2, PDK1, HNRNPDL, SF3A3, AURKA, OPCML, EPHB6, PTPRB, TRRAP, HSPH1, SRD5A2, RYR2, FLT4, OMD, NAP1L1, OR6F1, PRKCI, ABCC11, THBS1, NF1, LRP4, RHOA, MLLT3, PAK3, SMO, CSNK2A1, PTPRO, SUCLG1, PTPN2, PABPC1, JAK3, NTM, EWSR1, MAGOH, PTPN13, APC, PTK2, ROS1, YBX1, AFF1, FANCG, ZC3H11A, GMPS, AHNAK, RARA, KDM6A, IL6, PIK3R3, FGF14, CIC, SLIT2, KDR, ATP11B, ABCC1, SETBP1, USH2A, FLI1, CTLA4, TCF7L2, PCDH18, MDH2, NKX3-1, EML4, SYK, ERCC2, PLXNB2, GLB1L3, RET, LYN, CHFR, RGS3, ZNF804B, CSMD1, DTX1, UMPS, CDK6, C1S, WDR90, FOXP1, FNDC4, ACTB, KNSTRN, NUTM2A, TENT5C, IFITM3, GALNT12, PCSK6, EPHA2, SUCLG2, MYD88, ZFHX3, CHD4, CYP3A5, KRAS, MAML2, AMER1, FANCC, RXRA, TUBB3, CDK12, NF2, DDX3X, BRCA2, UBR5, ETV5, TSHR, BCL11B, FMN2, ASTN1, H1-2, MYH9, KCNJ5, NOTCH1, NTHL1, POT1, PTPRK, BRD3, BTK, IGLL5, HIP1, H3-5, DIS3L2, TENM3, NRP2, SIN3A, STAT3, ANKRD30B, GNA12, IRF2, MAGI2, USP6, NOTCH3, MN1, ELAC2, EGFR, HSD3B1, PAX7, CSNK1A1, IKZF1, RASGRP1, NCAM2, SRC, MDM4, TAF1, PAX5, TRIO, POTEG, GATA3, ZNF814, SOX17, MMP11, CCT5, RICTOR, RUNX1T1, CRYBG3, EIF2AK3, MEF2C, H2AC11, MYH11, FZD1, BRINP3, TEC, TFDP1, CHD3, EPOR, ERBIN, EPPK1, EPCAM, NRXN1, RHOH, FLT1, HEY1, ARAP3, SMARCE1, ERCC3, H1-3, H2BC12, MSH2, PLCG1, MCC, GIGYF1, NUMA1, SDHB, EPHA7, MAML3, ASMTL, SEMA3A, HDAC1, ASXL1, BCL9, TBX15, KIF5B, SNCAIP, CCND3, RINT1, PHF1, KLHL6, CDK4, CBFB, AXIN1, PTPRF, TPR, TSC1, KLK1, RNASEL, RB1, SERPINB4, IGF2R, PIK3CG, CD274, CLDN18, B2M, MS4A1, PALB2, NUP210, HOXC13, NCK1, ADCY1, SLC1A2, LRRC7, PDILT, HLF, SRSF7, AFF2, IFNG, MECOM, ZNF217, CDK8, FCGR2A, PTGS1, ZIC3, SOX9, HRAS, DIAPH1, SLC22A2, PLK1, AKT1, RANBP2, ABRAXAS1, TCF12, CAPN7, OR5L2, BRD4, CCNE1, RASA1, TUBA3C, COL5A1, GFRAL, IKZF3, XRCC3, KLF4, TMEM132D, RUNX2, ERG, WWP2, PRDM16, TCP11, MYC, SF3A1, MYCL, NOTCH2, MSH6, CRLF2, BLM, ACVR2A, THBS2, FRMPD4, MTHFR, FAT4, ALB, PREX2, STAG2, MSH3, MUC5B, TBX3, CLTC, HDAC4, KCNQ2, CCND2, RAD51D, REL, CREB3L1, ZNF384, CDKN2B, CHEK1, EPS15, GRM3, CYP2C8, MAP2K4, ADAMTS5, NDRG1, COL2A1, EZH2, KAT6A, SYNCRIP, HNF1A, MDM2, ARID2, FGF3, CTNND1, OR4A15, SEMA3E, AKAP9, PHF6, CIITA, PTPRD, RPL22, MRE11, GLI1, GAB2, CLSPN, IDH1, PIK3R1, SLIT1, UBE2D2, G3BP2, TLX3, DMD, SMARCB1, RAD54B, PDCD11, IL21R, HECW1, TLE1, DNAH6, EZR, FCRL4, MYH14, NUTM1, H3C2, PDGFRB, TSHZ2, SLC34A2, GNA11, PRF1, SOX2, SMC1B, NCF4, PIK3C2A, KDM2B, SPTA1, YY1AP1, IL7R, GNA13, NPM1, ERCC1, TNN, LRP5, PIK3CA, CHD1L, CTCF, BRCA1, TP53, GABRA6, ELN, CKS1B, CYBA, ATIC, ASXL2, ELL, RAD51, PARP1, FASLG, NQO1, TLL2, BCORL1, MUTYH, EIF4G3, SLC16A1, BCL2L11, C8orf34, TOP2B, OGDH, MYBL2, MSR1, TNFAIP3, SLX4, MIB1, INPP4A, DOCK7, BCAS1, SPRR3, PIK3C2G, ARID1A, ELF3, ANKRD27, PLCG2, H2AC16, TBL1XR1, PKHD1, RBL1, HSP90AB1, POM121, ZFPM2, FUS, NCOA2, GNAQ, H3-3A, PDGFB, GLI2, NEB, NSD3, PBRM1, TSC2, CLCC1, FGFR4, MMP2, PLAG1, SGCZ, RYR1, MAD1L1, H1-4, RECQL4, BCL2, ERBB3, GPX1, TGFBR2, FLT3, EPHA5, TP73, CDH11, SEMA6A, TGFBR1, OBSCN, IGF1R, IGSF10, MYB, FLNC, FOXO3, EXT1, LEF1, TRIM24, ZFP36L2, TCERG1, ADAM29, PTCH1, MNX1, VDAC2, ASH1L, CDKN1A, DOCK2, INPP5D, FANCA, SOD2, CD74, KMT2C, FAP, DNAJC11, CBL, CEBPA, CDKN2C, BAZ2B, SF3B1, PRKCB, XBP1, SETDB1, ATM, BRD2, SBDS, PMS1, WASF3, MAP3K13, ACVRL1, EPHA3, EIF3A, BIRC3, PSMB1, KAT6B, MYO3A, AMOT, SERPINB3, NFE2L3, DPYD, ACVR1B, NOTCH4, BRIP1, PAG1, JAK1, TGM2, MNDA, PPARG, GRIN2A, FAT2, FANCD2, CTNNB1, AURKB, SMARCA4, FH, TP63, TLR4, SSX1, HSPA8, TTF1, PRKDC, L3MBTL1, PPM1D, PIP5K1A, NOS3, PSG2, DHX9, ASPM, ACTG2, CASP1, OR2T4, ESR1, CLP1, NSD1, FGF10, SULT1A1, CYP1A1, KIT, KDM5A, LIFR, WDTC1, EP300, SNX29, RPTOR, RAD51B, CCT3, FCGR3A, PRKAR1A, ELMO1, BNC2, TRPC5, TCF4, ZNF521, CCND1, ZBTB16, LPP, SCUBE2, FCGR2B, ARHGAP29, DRGX, ARFGEF1, BBS9, SI, SMAD3, ARAF, SLCO1B3, FAT3, CACNA1D, PPP2R1A, TYR, CDKN1B, SH3PXD2A, CBLB, TBX22, FUBP1, H2BC5, BRWD1, ROBO3, PLXNA1, IL1RAPL1, ABCB1, PRRX1, SUZ12, WNT5A, TOP1, TJP1, ETS1, BMPR2, FLG, KRTAP5-5, VEGFA, CHD6, IMPG1, HOXB13, GRB7, ARNT, MYCN, EMSY, PTPRT, CASQ2, TP53BP1, EPC1, SMC1A, KLB, TSHZ3, COPS2, FKBP5, CHN1, MAPK3, FGF23, XPC, NBN, FAM131B, RSPO2, FOXA1, DNMT1, MLH3, KMT2A, RAC2, TFE3, UGT1A1, CYLD, TAL1, BUB1, ACACA, GATA2, MTRR, ANGPT1, NCSTN, TMPRSS2, ERRFI1, CDC73, CDKN2A, POLQ, OR4C6, ITK, SRGAP3, MTOR, BCL3, SDHAF2, CHEK2, NRAS, LRP6, SDHD, FGF4, MED12, EEF1A1, PPP6C, RHOT1, POLD1, ARHGAP35, NTRK1, DDR1, ROBO2, XRCC1, HOXA13, DICER1, ETV6, ACTG1, DLC1, CACNA1E, ANKRD36B, HSPD1, IL6ST, CDH1, F8, C3orf70, LZTS1, BCL11A, DHX35, DCC, SEC31A, PCLO, FAS, FMR1, CDA, ATP2B3, FRG1, TOP2A, TMEM127, U2AF1, NFE2L2, G3BP1, PSMB5, SHH, BIRC2, PDCD1, ZMAT3, LRP2, LCP1, NUP98, CSMD3, PTPRJ, AKT2, GKN2, ZNF638, SOX10, CSNK1G3, EPHA4, TAF15, STK11, NAV3, TUSC3, AFF3, BCLAF1, PTCH2, DNM2, ELOC, PTPN11, EPHB1, SPEN
Column: Table_1.XLSX-Sheet1-Table_S1_1021_Cancer_related_genes_in_this_study
Caption: targeted sequencing panel. Gene lists of two versions of sequencing panel are shown in **Table S1**  Click here for additional data file

Genes (58): PDGFRA, CDKN2A, EGFR, DDR2, CCND1, RB1, FGFR2, MLH1, NRAS, FLT3, MAP2K2, RAF1, PIK3CA, FGFR3, MSH2, SRC, ROS1, CDK6, ERBB2, VHL, CDK4, SMO, KIT, BRCA2, JAK2, APC, TP53, BRAF, FGFR1, PTPN11, PMS2, SMARCA4, FBXW7, CYP2D6, CTNNB1, RET, HRAS, BRCA1, UGT1A1, MAP2K1, IDH1, MTOR, ESR1, AKT1, MSH6, PTEN, AR, KRAS, TSC2, TSC1, ALK, ATM, IDH2, STK11, PTCH1, NF1, MET, NTRK1
Column: Table_1.XLSX-Sheet2-Table_S1_59_Cancer_related_genes_in_this_study
Caption: targeted sequencing panel. Gene lists of two versions of sequencing panel are shown in **Table S1**  Click here for additional data file

Paper: PMC7236802
